Paper: PMC8539436
Source: Rummagene, which extracts columns of genes from supplementary tables. Genes are given as human symbols even where the study used another organism, and not in the table's order.

Column: vetsci-08-00207.nxml--Gene
Caption: the manufacturer’s instructions. Primers were found in the literature or designed using Primer3 [16] (**Table 1**)  Primers used for qRT-PCR validationANGPTL4APOA1AQP7ACTBGAPDH
Genes (5): ACTB, ANGPTL4, APOA1, AQP7, GAPDH
